Paper: PMC12643476 (part 2 of 2)
Gene lists read by software from the paper's tables and supplementary files (Rummagene). Names were converted to human gene symbols, whatever the organism studied; row order is not kept.

Column: vlaf055_supplementary_data.xlsx-FluAsp-FluMRSA_Genes-2000-2025_QIAGEN_All_rights_reserved
Genes (966): NFKB1, DHH, FAM124A, CDC42BPG, ITPKB, DAAM2, ESRP2, AGBL2, CALML3, MEDAG, CCSER1, BCAR1, GPM6B, TNNT2, FAM111A, TMEM176B, PDZD2, GNAO1, GUCY1B1, CNKSR1, C6, SSTR2, MGST3, AGER, PTPRG, FGFR2, SGPL1, CCDC68, RHOJ, LAMA3, NECTIN2, NFIX, SPINT2, TRIM69, BEND7, NEDD4L, SCNN1B, SOX9, HAP1, IRF6, FHAD1, RNF144A, EPDR1, ST8SIA6, CFAP100, PLCB4, CFAP161, LHFPL6, TMOD2, PCDH17, SPRR1A, WWC1, LIAT1, FAM47E, DDAH1, OSGIN2, CCDC170, EFHC1, MYO10, GJA1, SH2D4A, SLFN12L, VWA3A, TMEM176A, DNAI4, FOXA1, SPTBN1, ST8SIA2, MYCT1, ENAH, C1orf116, COL23A1, CLIC6, GNA13, PDLIM1, TMPRSS4, BCL2A1, PTPRZ1, MARCO, GSTM1, RARG, NTN1, ICAM2, CYSTM1, IFT54, MYLK, CCND2, INHBB, EFNA1, NLGN2, FXYD6, KIAA2012, CFL2, ECE1, PKP2, ERG, ROBO4, LRRC14B, MYO1B, UACA, AKAP5, SOX13, RAB6B, CTIF, BCOR, ZNF521, PKP4, F11R, PRKD1, NR4A3, WIPF3, PLVAP, RPTN, SPATS2L, GSTK1, DNAJA4, MB, ADORA2B, CFAP58, HMGN1, CFAP126, ERICH2, NTN4, CFAP299, SERPINH1, LRATD2, C16orf89, ITIH1, FGF23, MMRN2, PLTP, PDGFA, TBL1X, BATF, CFAP184, GNG11, CCDC78, DNAH5, CYB561, PACRG, S100A14, PWWP3B, PRKAR1B, ATP2B1, UNC45B, CREB3L1, PRR18, ITGB6, COX6A2, EPN3, PPP1R14D, NNAT, BCL6B, CRACR2B, IGFBP7, STAP2, AK7, PHACTR1, CYYR1, TMEM131, FHL1, RUNX3, NREP, NUDT11, PXDC1, BEX1, CACNA1H, VGLL3, DRC3, SEMA7A, SEC24B, DDR2, EPB41L4A, TTC39A, BASP1, ODAD4, KDM6B, SRGAP2, NECTIN1, LYVE1, WASF3, TCEAL8, ACVRL1, TSC22D1, HYDIN, FOXF1, MIPOL1, IFFO2, CTDSPL, RASSF9, PACSIN3, AKAP14, OSBPL6, MMP2, DNAH10, LCN2, BCAM, PHC1, MTSS2, TSPAN8, PEG3, PLEKHB1, PRRG3, SDCCAG8, HACD1, POSTN, PGF, TBC1D1, FDX1, SNAI2, ATP1B1, PRKX, NKX2-1, PTPRK, MYO1D, TLE4, CAP2, LYN, IKBKE, C10orf53, SMAGP, ARMCX1, CFAP90, IGSF5, ELAPOR1, GJA4, SLCO3A1, CLDN5, ARHGEF15, SFTPD, SEC14L3, PRELP, PROS1, ACE2, CCDC9B, EPB41L4B, SAMD4A, JHY, LRRC51, MID2, RAB11FIP1, ZFP57, FYB1, SIK3, IRX3, PPP1R13B, TRPC6, TTC29, BGN, CLIC4, NUPR1, LRATD1, CDH1, GREM2, SLC49A3, CFAP144, FSTL3, EPAS1, CBFA2T3, ESAM, CYP39A1, CFAP52, EHD2, MAP3K19, BEX4, TBC1D19, PECAM1, NOCT, PFKFB3, MYH11, CSGALNACT1, CP, SYT7, PRR29, UBXN10, SCN5A, DHRS3, GJB2, GXYLT2, CD81, TSHZ2, CDR2L, CTNND1, RBMS3, ID3, RSPO3, NEXN, DENR, ZNF267, CTSK, SHANK3, HOPX, EEIG1, RD3, PPP1R14A, ITGA11, SH3RF2, S100G, MMRN1, TTLL6, IFI44, CYP4B1, HBEGF, MAGI3, CCL21, S100A16, PGAM2, ACKR5, KALRN, SLC4A5, MAPK8IP1, EPHB3, HSP90AA1, ECSCR, HILPDA, MYO5C, BMP2, SLC44A4, SLC25A23, PLS3, GDPD2, ADAMTSL2, ELF3, LDLRAD1, KCNRG, LDB2, COL27A1, HNRNPA2B1, RSPH1, CFAP44, IFT122, HNF1B, ANKRD42, ACTC1, PLB1, PITPNM3, SYNGAP1, SCOC, CFAP70, SH3PXD2A, DDAH2, IGFBP2, KIAA1217, KIF9, CDHR4, GNB4, ADAMTS1, DNAH7, KLHL38, CAVIN1, MAT1A, CFAP263, SEC14L2, HOXA5, FGF10, CSRP1, PTPN14, LRRC25, PARP14, CFAP251, FREM1, TMEM132A, CA8, TSPAN7, CSF3, PLIN2, WDR19, SFTPC, COX4I2, MAL2, BEX2, TRIM16, TRIL, CDH5, CHN1, JCAD, ZNF703, IFTAP, PTGS2, DAAM1, RHOC, KLHDC7A, PCOLCE2, ERLN, PPP1R3B, EPN2, MLF1, TEAD1, LIMS2, STC1, TUFT1, GRAMD2A, SORBS3, LMO7, SELP, ANK3, CLDN18, AQP5, CLDN7, PRSS8, DTNA, SERPINF1, GATA2, BCAS1, AMOTL1, GLI1, DNAI1, TRIM5, PCSK1, CLDN10, CTXN1, FGD5, NDN, SAXO4, NEK1, CEP112, TTC34, KRT8, PARD3B, LAMB3, EPHB4, HSPB8, SYT5, RSPH4A, PIK3R3, DNAJB2, KITLG, BMP5, EMP2, FERMT2, TOM1L1, MYH14, PMP22, REL, HEPH, EIF5B, RNF32, GRIA3, ARHGAP44, RYR2, SPINK5, DYNLT3, CLEC14A, BCL9, ACER2, SMIM22, TSPAN9, TMOD1, DNALI1, TSNAXIP1, ARMH1, FCER2, KCNE4, SLC24A4, MAPK15, BDKRB1, SMAD3, HSPD1, KNDC1, NOSTRIN, ANTXR1, LRRC23, PAWR, SEPTIN4, SAA1, APBB2, TM4SF1, PPL, DES, P2RX6, TP53INP2, RNF39, FZD7, IFT81, TNC, DENND2B, SERINC2, TCF7L1, DBNDD2, RASL11A, TAC1, POU2F2, RREB1, KRT7, SAMD13, MYC, KLHDC8A, CFAP96, INMT, MYCBPAP, FOXJ1, BCORL1, LPIN3, CCND1, C22orf15, ARMCX2, CFAP91, ACOT2, ABCC9, DNASE1L3, TIMP3, CCDC39, COL4A1, LCA5L, CCKAR, ZNF641, GPX8, CRIM1, FAM110D, CFAP53, SFTPA1, MAK, TCF4, TMEM204, MLPH, DYNLL2, FLNC, GDNF, TGFB1I1, TSPAN12, VWA3B, NEK5, KCTD1, C16orf96, DNAH11, APOLD1, TMEM47, ACE, TSPAN11, PLEKHH1, PORCN, AFDN, THBS4, CASP4, OCLN, CD74, ANXA3, LUM, LRRC10B, IL1RN, KRT23, ANKRD45, MISP, VDR, NKD1, HES1, GAB1, JUP, ADGRF5, SYNM, RBFOX2, TNS1, MMP12, ZCCHC14, LAMC2, RNF145, RADIL, CASZ1, MPZL1, NBN, EFHB, WDFY3, PLSCR2, CDC42EP5, TMEM232, DEPP1, DNAH1, SCGB3A2, GRB14, CCDC141, ENTREP1, CROCC2, MAL, CLIC3, CFAP221, IL10, GJB1, HOMER2, CADM1, SLC5A1, STARD13, GABRP, VPREB3, ASF1A, SELENBP1, CTTN, SRCIN1, CFLAR, BTC, GAL3ST1, CADPS2, TBX2, C1orf115, TINAG, EGFL7, SHROOM4, NHERF2, DCSTAMP, CLTB, CYP1A1, SCEL, C20orf96, SHE, PDZK1IP1, ME1, DNAJB4, SCN4A, SLC28A3, ABCB6, ERRFI1, ZNF423, ITGA3, RHOD, IYD, MME, LTBP1, DNAAF3, EPCAM, LYNX1, PBX1, PARD3, AZGP1, KLF5, IQCK, PPP1R9A, ADCY4, SCGB1A1, NSRP1, FADS3, TIPARP, ZNF474, MYH6, CLXN, CILK1, RASEF, MAPT, TSLP, TCIM, DYNC2LI1, STXBP6, CCN2, RYBP, MYL7, SLCO2A1, MYL9, KRT80, C9orf152, TRAF1, DNAH3, ENPEP, SMPX, HLA-A, ANGPT1, AMOTL2, ABHD12B, PLXNA2, RGS22, CC2D2A, KCNK2, BAG3, SNTN, TCEAL9, C11orf96, ISG15, SLC34A2, EPB41L5, EGFLAM, HPGD, PWP1, EMCN, COL25A1, AGR3, PRR15L, ERICH3, EREG, CNN3, SEMA3A, SCCPDH, TGFB3, IFT43, TEAD2, FGF7, AK9, CFAP77, MYZAP, TCF21, SCN1B, TLCD4, PTPN23, NOX4, SLC6A14, STXBP1, BDNF, TEX26, GFRA2, NUAK2, MORN3, SCNN1A, CAMK2N1, FCAMR, PRICKLE2, YAP1, BAIAP2L1, TLR9, AFAP1L1, PCSK5, AP1M2, TIE1, PIERCE1, RAMP2, MECOM, STON2, LRRC36, RBMS2, PSD3, ENC1, LPP, EPB41L3, MFAP4, PLA2G15, TRIP10, KANK2, FERMT1, SLC26A2, MTCL1, SHROOM3, CASP8, TBX5, NIPAL2, SORBS2, LIF, PPIC, LURAP1L, LAMP3, FNDC5, TTLL7, IRX2, DRC12, RAB38, COL4A3, BBS7, ABLIM3, GFPT1, PHLDB2, PLXNA4, SPARCL1, NR4A1, TRIM44, HEYL, EGFL6, CREB3L2, MYH10, ALDH1A1, HAS2, CTNNA1, ARHGEF5, UNC13B, PPIL6, PPP1R14C, NME5, WNK4, TMEM107, RGS6, HSPA12B, GPRC5A, TC2N, ITGA9, RNF144B, DLC1, EGFL8, DUSP5, CXCL17, ATXN7L1, TULP4, FOSL1, ZHX2, ALG14, CFAP69, ELMOD1, HSPB1, SEMA3G, PGM5, PARD6B, MRPL52, WWTR1, CFAP65, GDF10, GRK3, MAGED1, DLG5, ZSWIM6, ARID4A, SLIT2, GEM, AREG, MCOLN3, SPATA18, CGN, ISM1, VSIG2, FBLN5, FAM174B, WWC2, MNMIP1, BEX3, C7, CRYAB, SPAG6, PDE5A, SH3D19, COL4A2, MICAL2, STK38L, RAI2, DYRK2, GIPC2, SFRP1, NSG1, FSD1L, LRRC74B, CACNA1C, AKAP12, PROB1, SPAG17, SPMIP6, SCNN1G, PDGFB, ACTA2, CXCL14, CLIP4, LRRC32, MEF2D, STMND1, MEOX1, NPDC1, MAGI1, AMOT, CCDC81, KCNQ1, NFIB, SAXO2, CDR2, NCKAP5, TGFB2, TCF7L2, MAB21L4, GALNT18, CIMAP1B, NSUN7, TULP3, LYSMD2, CCN1, NECTIN3, SLC11A2, CYP2B6, SFTPB, SYT15, PPFIBP2, PATJ, PTPRM, PRPF38B, CNRIP1, PLAGL2, LIMCH1, CGNL1, LDHB, ELN, TPBG, ZEB1, SPAG8, P4HA2, PREX2, CHRM2, ID4, ZMYND10, DNM3, CD55, RHOU, TTC21A, HSPH1, PCP4L1, TJP1, ZNF462, NME9, MSRB3, FILIP1L, PPP1R36, LMNB1, IL5, ARL5B, UBE2E2, DYNLRB2, GPRC5C, CAVIN3, GRB10, CHI3L1, CYP2F1, CDC42EP4, KIF21A, CCDC187, CHIA, TINAGL1, GARIN1A, PARVA, SYNPO, FOXA2, ADGB, TSPAN15, TMEM37, JAM2, SH3BP5, KRT18, MAP1B, CNNM2, FCHSD2, MGP, CHMP4C, P3H2, RND3, CNKSR3, DSP, SYN3, CXCL12, SPARC, EPS8L2, TAGLN, PEG10, PIEZO2, DNAJA1, NPNT, CFAP276, ENG, SLC1A1, NTNG2, EPHA2, FAM149A, ARHGAP5, PSD4, NAMPT, NLRP3, TAF15, RBP4, TEAD4, SPAG16, TLCD3B, STBD1, ODC1, EHBP1, STXBP3, SOX7, ARHGEF26, ATF7IP, PCDH18, LAMA1, SLC26A9, PLEKHD1, TNFRSF12A, MAP9, ANKRD1, FLRT3, TCEA3, LIPH, TMEM184A, RAB8B, CASKIN2, STK33

Column: vlaf055_supplementary_data.xlsx-FluAsp-FluMRS_UpstreamAnalysis-2000-2025_QIAGEN_All_rights_reserved
Genes (1961): TAB1, MAPK7, HOXD3, ADAM10, IL6, TSSK3, GAS2L3, BAG3, ZNF43, ELAVL1, RPS6KA1, ZIC2, GDF15, CDH2, GATA5, ITGB1, CCN6, TICAM1, SETD1A, FEV, PPP1R26, ZMIZ2, NFASC, SPHK1, NSD3, IL1R1, OVOL1, SMARCA4, NFATC3, SERPINA1, PPDPF, GJA1, ST6GALNAC1, FTO, CRBN, DDR1, GFUS, TCF4, MTO1, GAPDH, EPAS1, BMP2, BMPR1A, GHR, CYGB, RHOA, CREBBP, SSTR2, RIPK1, IRF5, CRP, ATP6AP2, ARHGDIB, LRP5, IL9, MYL11, CACNA2D2, ADAMTSL2, MAP3K1, DUSP1, TARBP2, ANTXR2, ZNF429, RFC4, FRS2, PEAR1, MYO6, TWIST2, GRIN3A, NKX2-5, PLD1, SPRY4, CD209, E2F3, CAPN6, CTSB, LAMA4, CLEC1B, CTNNB1, NOS3, SUZ12, DUSP10, SFTPC, LIPE, BICC1, PDE3A, PEX14, CDC73, SMO, ADRB2, SLC27A6, KRT18, ILF3, BMP15, NRP1, TFEB, HNRNPK, KL, MED1, EMD, RAC1, APLN, TEAD2, MBD3, S100A14, MYOD1, GNB1, ASIP, GLIS2, TSC2, ITIH4, RANBP3L, GPC3, NCOA2, IL10, CDK8, ECSIT, ABLIM1, ZIC5, TSPAN10, VAV2, MGAT3, HERC3, EGR1, SIGMAR1, CADPS, HAPLN1, BMPR1B, P2RY2, SPTAN1, EGF, LPXN, LRRFIP2, LPAR1, ESRP2, SENP7, OTUB2, MIA, MEF2D, ROR1, MAPK11, CD44, ERG, BCL2A1, ORAI1, F2R, RBM47, GSK3B, PALS1, ADAMTS18, SGK1, SENP1, PCGF2, AHCY, CD83, KIF23, DHODH, HRAS, VEGFD, TBP, C1orf35, SUMO3, CARD11, DLL4, ZNF704, CD40LG, CIP2A, EHD1, CEBPB, SYT11, CAT, DYSF, RND3, APOC1, CCN4, FZD4, TFRC, ESR1, ITGA9, SPAG6, KAT5, DMP1, GNAS, ACVR1, SNAI2, SUPT16H, REL, TAL1, CCR6, HRH3, STAT1, CDK5RAP2, CBFA2T3, BEST4, LMO4, TNXB, PPARD, DVL2, BRMS1, FBXO32, WDR48, EREG, CEBPE, AURKAIP1, PRKG1, ANGPT1, USP4, IKZF1, MAPKAPK2, NGEF, NKX2-3, GJB6, SFTPA1, EDN3, PECAM1, MARCKSL1, TACSTD2, UBE2D1, SERPINA6, SNAP23, COX4I1, EPO, MECP2, PRNP, RASSF1, LMO7, HIC1, BMP4, IL22, PRKCQ, NEO1, UBQLN1, EPHX2, TRPC1, SIGLEC7, CX3CL1, MYD88, TLR9, NLGN1, MAT1A, BTNL2, NEK8, HMGA2, NR4A2, MELK, CTBP2, ZNF507, MYH11, MSH2, FSTL1, KRT14, LDHA, SIN3A, DKK3, IDH3B, AKIRIN2, GZMB, NEDD9, RAB23, YY1, ZYX, MAP3K7, ALKBH5, RHO, ATP8A2, PPP1R14B, RARG, PYGL, CHD1L, GRB2, SAMSN1, ACBD3, LIMA1, ARHGAP4, GPD1, CHD7, F2, PIK3CA, KCNJ12, PTGFR, NECTIN3, SERPINE1, GSK3A, DDI2, WT1, PSEN1, NKX3-2, RETN, ZNF382, SIRT6, KLF16, RPRD1B, CLDN6, FGF2, SMARCB1, MRE11, CASR, CEBPD, PRDX1, EED, LIN28A, THPO, TBX3, PLK1, NXF3, PTGES, PLEKHA7, EDNRA, ILKAP, DLX1, PRLR, PROCR, DHCR24, GPRC5A, RHBDD1, PTP4A3, GUCY1B1, PAX7, SFRP2, RSPO3, CAPRIN1, POU2F1, COLQ, PDGFA, CDC25B, WWTR1, TTN, IFT57, WBP2, KIF11, HNF4G, SERPING1, RXRA, ANK3, NCOR1, TUBG1, NSMCE3, BID, CCDC12, PPP1R13L, CDK2AP1, PSMB9, IRF2BP2, AHSG, EFEMP2, MARK2, TERT, JUNB, KMT2A, G0S2, TRPM4, CUL1, KRT17, POU5F1, SMAD4, TFAP4, HRH1, EXO1, TFF3, PPID, AQP5, TSHZ3, SIM1, SMC3, PTPRJ, BRCA1, CPEB1, RHOB, MASTL, ACOX1, PLAT, URM1, RAF1, SRPK2, ABCC10, UBE2E3, FBXO28, FSHR, C3, JUN, NOCT, RGMB, DSCAML1, RUNX3, KLF6, CDK19, P2RX4, ATF2, SERPINE2, STK3, FLT3, ACTN4, HJURP, HSPA8, MAPK8, CUBN, GABARAP, COL18A1, KIRREL1, PTPRB, HOXB4, IL15, ATE1, GLI3, HAVCR1, MYCBP, BTRC, ITGA11, BMPR2, IFNAR1, SKI, STAT5B, MTUS1, ARID1A, CD82, LMNB1, IRAK4, NTN4, GRIP1, BTC, CD200R1, EEF2K, WNT3A, LGALS1, PRKCI, GATA4, DKK1, PRSS8, HOXC11, RNF5, NGFR, AREG, ITGAM, MECOM, DLK1, MMP14, PPP1R1B, FRMD6, PTGER4, MAPK1, FDCSP, ITIH2, TET1, ENO1, RNF138, SCRIB, RBM20, CALCOCO1, ITIH1, MED13L, SSRP1, ITK, ADRB1, CYP2R1, KLF13, BAIAP2L1, ESRRG, YBX3, CLIC4, LIN28B, PLG, MAFA, ACKR3, TGFB1, IRS2, NUMB, PRKAR1A, BMP5, GLI1, BDKRB2, BMP6, USP38, RAD51C, PSMB11, ADCYAP1R1, SELENOW, RAB11FIP1, GJB1, IFNGR1, HMGXB4, FST, FANCL, EXT1, PMS2, DSG2, SOX3, AKT1, DNMT3B, TCF20, ZNF91, ROBO3, CD28, S100A4, BMPER, MMP9, STK39, SLC47A1, EZR, TGFBR3, CTSS, STX2, CSF1, LCN2, EMC2, OTUD6B, S1PR1, ACE2, MSC, BAG1, CDK13, RNF146, PPARG, PPARA, PDZD11, WNT5A, IFNA2, FERD3L, VCAN, OLFM2, DAB2IP, RYBP, ROCK2, EDN2, CCDC88C, MAP3K4, CALR, LAMA2, SLC25A13, APC, STAT5A, STK26, CADM1, USP26, CCBE1, IQGAP2, CSGALNACT1, P2RY13, TWIST1, ADCYAP1, HOXA5, PNO1, IDH1, SFRP4, RAC2, DLGAP1, RBP2, PLAU, SEL1L, TROAP, SATB2, TSC1, HEPH, NCOR2, BACE1, RPL39, TSPAN33, ZDHHC2, CACNB2, STAG1, MTA3, ZNF750, MAP2K5, VTCN1, PRKD1, IFNLR1, LATS2, ANGPTL2, CLOCK, TLR2, DCLK1, LHX1, APBB1, HAND1, NRIP1, HDAC7, FOXA2, NTRK1, IGFBP4, ADAMDEC1, EGR3, SCUBE3, SKP2, NINJ1, PARP3, ECHS1, FZD8, PROP1, GNA14, ACTA2, SLC4A5, FFAR1, MEOX2, CBX7, ZEB2, GLB1, TFPI2, CAMSAP1, VHL, SCGB1A1, ZBTB20, PLA2G10, KCTD1, PLXND1, GRK3, WNT16, GPRC5B, PDE4D, LEPR, BCAP31, MPC1, HUNK, ETV5, NAPB, C5AR1, OPCML, CASP4, SLC17A6, IPMK, S100A12, CHD1, STUB1, THBS4, TET3, TRIM28, PJA1, EGR2, CDON, THRA, PLAC1, OGA, BCOR, RACK1, PRKACA, PPP1CA, VGLL3, EXOC8, TXNIP, GALNT12, C5AR2, DCN, CCDC80, PADI2, AGER, MAP3K11, IKZF2, ID1, ABLIM2, TFAP2C, TIA1, MAP3K8, MCAM, LOXL2, KIF21A, SYN1, FOXC1, IL9R, HMOX1, CD9, WAPL, PTPN9, ITGAL, NFIC, DVL3, RPS6KA3, TPH1, KPNA2, FHL2, F2RL1, DDX17, SFN, NR1I2, KDM5B, PIK3R1, TIMP1, NIBAN2, CD86, CTSH, SRA1, NOSTRIN, RBM5, CST5, KNG1, MIB2, KAT2B, SOX11, PDLIM2, CXCR4, USP18, EIF3E, GGCT, HDAC2, FASN, CMKLR1, MAEL, KRAS, PAFAH1B1, ALK, EFNB1, USP35, CHIT1, MYB, GLIPR2, IFNB1, TESC, WNT1, HTATIP2, CPE, ABCB4, NDST1, TRIM37, ADRA1D, SYN2, EFNA3, ADAMTS12, RPL21, PHIP, USP28, AKAP12, YWHAB, ITGB4, CLEC4G, CASP6, MSTN, TET2, MYL9, LOXL1, IGF2R, RELB, FARP1, VEGFA, CTR9, KCTD9, RASAL2, PLA2G4A, LTC4S, CXXC4, RALBP1, SMAD2, FANCC, IGF2, NTF3, TSLP, RRP15, IKZF3, TEAD3, LRP6, CSRP3, CSF2RA, IL13, ZNF460, SOX9, CMTM3, DMD, ARID5B, INPP5D, ASCL5, ALOX5, ANKRD1, FBXW7, TGFBR1, VIM, KIF4A, HAND2, VIRMA, EXOC5, CDC14A, CCR2, KLF15, RBBP7, NFKBIA, PDCD5, NANOG, YOD1, TNFRSF1A, CCDC62, DSCAM, HOXC6, PPIA, FGFR3, ITGB3, NFIX, GMNN, VAMP3, LIMS2, FERMT2, PKN1, GPR176, PTK2, SASH1, TRPA1, ERBB4, CRH, ARHGAP21, CCDC47, PTPN6, PLSCR1, LLGL2, KCNK2, PNPT1, VDR, SCN1B, TINCR, HSD17B4, IL32, ACP1, LCP2, WDR83OS, PTPN11, PROKR1, CEBPA, MYEOV, PRKCA, TNF, MOG, YAP1, DNAJB6, APP, PREX1, PHB2, SFTPB, ATG5, MEF2A, GNA12, LAPTM5, MTOR, IL21R, NKX2-1, RGS2, S1PR2, UCHL1, CBX5, ADORA2B, CCL2, MUC4, TMEM231, PDCD4, C1QBP, ICAM1, PIAS1, ERBB2, CSF3, TBX18, DIO2, SCX, CX3CR1, PITX2, GATA3, TBX4, ZNF276, KAT2A, SUMO2, DSG1, RNF130, SNCA, COMMD7, CLDN5, MAP3K10, PRMT2, GPI, RRAS2, GJC2, DUX4, CDK6, CCN1, IL17A, FAT1, CCND1, NR4A1, GSTO1, RUNX1, SOCS1, BTK, TNFRSF25, NTHL1, HTR1E, BSN, IGF2BP1, TCF7L2, TP73, HOXA13, ADAM12, BAALC, F10, EIF4B, CPXM1, GAB1, RARA, FMOD, DLC1, DPP4, PSMC5, TNFSF14, DES, FGF3, FSIP1, AR, KRT80, KDM3A, FBLN5, SESN2, GAS6, HOXC8, SMAD3, PCBP1, CHADL, DVL1, HBEGF, IL4, CD274, GALNT4, SLC12A2, GLDC, GNG2, RCN3, NF2, NRAS, ARHGEF1, RHOV, SOCS6, RPS6KB1, UBE2K, ALDH1A2, STAT3, PCDH11Y, CRYAB, ATP2B2, B9D1, SP1, PTK2B, CSNK2B, LOX, ADAMTS7, GSR, USP13, SS18, RET, CLDN7, MTDH, SPI1, CXCR3, H1-2, REN, ADRA1B, FGF10, RAB4A, ITIH5, TRAIP, TGM2, RSF1, GLIS1, EHMT1, SFRP1, NOG, IFT88, TNFSF12, NFKB2, KCNE3, ID2, PSMB8, HEY2, TRAF2, ZNF665, EP300, INHBA, XIAP, TGFA, PCBP3, VASP, GNA15, GPC6, ONECUT1, GTPBP4, IFI16, SIAH1, HOXA10, GPR132, CD36, CELSR3, GDF2, MAP2K6, PARP14, TACR1, NR5A2, CACNA1D, CAPNS1, EPHB4, IGF2BP2, TSPAN17, ARB2A, SPON2, HSPA9, APLNR, NFKBIZ, BGN, EEF1A1, BCL3, KPNB1, PITX3, ZNF395, IL1A, NNMT, PRKAA1, FAS, IL2RG, GPC1, IL38, BPIFB1, FOXP4, STAT6, NR2E1, MTBP, POU2F2, HTT, MRTFA, C1QTNF1, DLX3, CYP27B1, ACTC1, ACTR2, ARID4B, MAOA, PLP2, KSR1, NOS2, STK40, MAPK9, STEAP3, PAX3, STRN, SLC19A1, FOXO4, AQP1, EN1, PAX1, IRS1, FGFR1, ACOD1, CTSK, LATS1, GPR39, MGRN1, NIPBL, MYBL2, RTN4, NUP205, NR3C1, CNOT9, CCN2, VAV3, ANGPT2, NLRX1, TGFB3, RXRB, DRD2, STIM1, S100A9, NOTCH1, HMGCR, MTA2, KRT3, CEMIP2, EPX, SETD2, PKD1, JUND, GATA2, EZH2, KDM4D, UBA2, PF4, CELA1, CBX3, GATA1, SEMA6A, FUT7, TGFBI, LMNA, UBASH3A, NFIB, ATG7, TCF7L1, CENPN, SPP1, DECR1, MTPN, PRKCZ, STAT4, EHF, TP53, SP3, PGR, ERBB3, CALML3, RCE1, TDRD3, DOCK8, XRCC5, PRKCE, IL6R, MTA1, PDX1, PORCN, IGFBP2, CITED2, MRTFB, CNTF, FOXA1, SMAD1, SPRY1, CSNK2A2, PI16, NEK7, RAG2, BANP, TSPAN5, FA2H, ZNF431, GLI2, ASCL1, SPDEF, MAP2K7, VAV1, CSF2, PBRM1, FGF8, IL1RN, TRIM24, THRB, ACVRL1, CPB1, TRIM71, HNRNPA2B1, IRX2, ZC3H12A, SH3KBP1, APOL1, LASP1, S1PR4, PLCG2, VASN, FOS, SHH, ALG2, EOMES, PURB, GABARAPL2, CLU, FAIM2, MMP2, KDR, CIRBP, HEMK2, MAP7D3, NPNT, CCN5, ADCY2, NCR2, AURKA, HR, IRF2, NPM1, HIF1A, PDS5B, ARHGAP5, PPP2CA, SLC30A9, SGPP1, LUC7L3, MYH9, TAF4B, PTOV1, MST1R, DLX2, PTPN3, IHH, ZNF100, PLEKHH2, CDH4, EPRS1, ATP8B1, ADORA2A, MYZAP, STING1, CNPY4, LTBR, NCOA3, HLX, S1PR3, IGF2BP3, USP36, CNR2, SIAH2, CCM2, HDAC6, SOX7, MDK, PDLIM1, ATP6V1C2, EFNA1, SMC1A, PPP2R5A, SBDS, DAG1, PHACTR1, DNASE2, LTB4R, TDG, ZFYVE9, FOSB, FLNA, AQP11, HRG, RGMA, CSDE1, RBBP9, ALCAM, ADAM17, ZFPM1, PRDX2, CD47, FGF12, CDK9, SYVN1, IL11RA, GDF9, ULK4, TSPO, MNT, RBMS3, PROC, CDX2, ERN1, FGF1, MYCBP2, PRPF19, CTBP1, CD40, EMC6, CUZD1, FOXJ1, ASPM, IL5, SMAP2, PAX5, TAFAZZIN, VIPAS39, AMOTL1, RPL13A, PTPRU, ARHGDIA, SNAI3, CREM, CLEC7A, GCH1, TBK1, TRIM33, PRKN, HSF1, MMP1, IRF6, STX18, PRL, ABL1, PRDM2, IGF1, NFKB1, SCGB3A2, WNT3, NUPR1, KDM1A, SERPINB7, HSPA5, ARHGEF2, PPM1B, ISLR, EIF6, USP1, AIP, MEN1, RXFP1, CLDN1, ABCA1, EPCAM, FSHB, ZNF503, ZMIZ1, HDAC4, UPF2, NFATC1, OCLN, RORC, HOXD10, RB1, TP53BP2, NRXN1, ANK2, HYDIN, TRIB2, SLC15A4, EGFR, PTPRE, TOB2, LAMC2, ICMT, PSMD6, SOX2, HHEX, PRRX1, KLF4, HGF, TUB, RASSF8, HOXB9, PAK4, S100A8, NDP, PAK1, H4C2, CDX1, AGT, FGF7, IRF8, SPARC, OGT, ARHGAP29, CHUK, HBB, WWC1, AMOTL2, AMOT, MED28, GFI1, OXT, SELENOT, BDKRB1, SMTNL1, FGF9, SIX1, SERPINF1, INSR, CNR1, MUC1, SLC11A1, MIB1, GLRX, TUBB4A, MGA, BBS4, RBPJ, CXCL8, ARNT2, IPO7, TNFRSF6B, CDKN1A, IKZF4, RETNLB, CALCA, AHRR, GRIN1, STK4, PAK2, ABCC4, ONECUT2, SNRK, DGCR8, IRF3, NRG2, MKNK1, MAP3K14, PARP1, CYBB, SAA1, KIF26B, RAI14, EIF4EBP1, AKR1B10, FKBP10, BDNF, IFITM3, CR1L, ITGAV, RLN2, IL13RA2, YY2, TYK2, WNT11, LSP1, ITGA5, ESRP1, ZNF254, ASF1B, NUMBL, PBK, COL11A1, CLEC4E, TMEM79, HEXIM1, ZNF85, SIGLEC9, TPM3, PTCH2, BHLHE40, BSG, ZNF652, PTH, NOTCH4, SCD, EHMT2, MYL2, CUL7, DUSP11, NOD2, FECH, NTSR1, ADAR, IFNG, DACT1, PPRC1, THBS1, COL4A3, KDM3B, PPP3R1, SCARB1, CLDN9, HOXD13, PLAG1, RUNX2, CKAP4, GABARAPL1, API5, CBR1, PIK3CG, RAB27A, MED16, TARDBP, MLLT3, BMI1, NPR1, MSI1, AXL, PRKCD, ZFHX3, TEAD4, ANXA6, RNASEL, CDH1, LDB1, FOSL1, ADGRE2, TXNRD1, TRPV6, PELP1, SOX17, GATA6, JAG1, CDKN2A, TNFSF10, PLXNB2, FOXI2, PELI3, SHOX2, IL10RA, BAZ2A, TEAD1, HOXB8, KCNJ10, WNT7B, SRF, STIM2, IRAK1BP1, HSP90AB1, ZBED6, EFNB3, CASP1, TRAF3IP2, AMBRA1, PARPBP, MEF2C, IL17RA, ASB13, GPER1, MED13, PRKAG3, VWF, TBX5, CORO6, POR, CDK20, CLEC4A, USP43, SPRY2, EFNA2, EIF2A, TSPAN15, S100P, PTGS2, DNAJB4, FGFR2, SERPINB5, EFNA5, IRF7, PTAFR, BCL6, SKIL, ZBTB18, IL1B, PIM1, APOE, SRGAP1, NCOA5, HMG20A, BIN1, GNA13, NUCB2, USP48, THRAP3, PDHA1, IGF1R, BAP1, CXCL12, SIM2, NPSR1, MSR1, DDIT3, OSM, MAML1, CAV1, NQO2, ACSL4, PURA, TBXA2R, UBA7, CMTM8, RELA, PYCARD, CGA, GRHL2, CHCHD2, GCG, FOXC2, LMO2, IKBKB, EGLN1, BHLHA15, ETV6, TIMP3, MET, PRELP, LEP, ELF2, JAM2, TRPS1, KCNJ2, CTCF, TCF12, EFNA4, NR1H4, AZGP1, NKX3-1, FAR1, DNMT3A, CASP8, MPL, PRKAA2, NOX4, ELK1, HTR4, ZFPM2, TNFAIP6, WNT4, GUSB, ELMO1, TMPRSS2, BRAP, ETS2, TPSD1, RAD21, ADGRF5, NFE2L2, BMP7, CYP1A1, KIF1B, CIC, RPSA, LTA, PSMA2, TMPRSS13, GKN1, WASF3, HTR2A, MITF, SPINT2, CHAF1A, HOXA4, ID3, NR4A3, SOX10, NFAT5, NODAL, ZBTB16, RC3H2, TCF3, KLF11, NOTCH3, DSTYK, PRDM1, USP22, LMTK3, EIF2AK1, DDT, FOXO1, TGFBR2, PTGES3, SLC3A2, LACTB, ZIC3, TNFAIP8, MBNL1, SMAD7, ECM1, ATXN3, LRPAP1, PLEK2, ZNF708, TWF1, BPHL, PTEN, CACNA1C, NLRP3, NGF, WTIP, ARAF, PPIF, ADAMTS1, NUP155, DACT3, PTBP3, SMARCA2, LRP1, IGSF11, SGO1, GDF11, ABCB6, ETV4, MAPK14, ZSCAN18, FN1, FOXD3, MKKS, SALL4, PTPRC, HSP90AA1, NSUN6, NOTCH2, PTHLH, POSTN, TLR3, NDRG1, UCP1, CD180, IL11, ST6GAL1, EDN1, CNOT12, PLCD1, HSD11B2, NTRK2, CD4, NRG1, FOXM1, PDGFC, HNRNPR, PTCH1, OTUB1, TAF4, QKI, PIN1, ETS1, SATB1, RBM10, SAV1, MEST, IL25, CHI3L1, ISL1, ANTXR1, ESRRA, CREB1, JPT2, ANGPTL4, TAC1, IQSEC1, CUEDC2, GSTM5, SRSF2, TFF2, IQGAP1, PHB1, TNFAIP3, ABLIM3, ITGB6, CNBP, THY1, TLR4, MYC, HK2, UBE3B, ADM, TGFB2, FZD9, PPP2R5C, SUFU, CYP1A2, TNFRSF1B, HOXA3, ZNF217, HMGN1, MAPK3, VGLL4, MPP3, ERP29, PKHD1, SCNN1B, SMAD5, ROCK1, KMT2D, BLACAT1, IGFBP7, CSNK2A1, CUL3, INHA, TSPAN14, SOX4, SGPP2, LY6H, MAPKAPK3, YBX1, CLEC11A, CEL, IL24, DEF6, FASTKD4, MAP2K1, PLOD1, ATAD2, RXFP2, GPR148, CASP7, POU4F1, F3, PTGER1, ETV2, NME2, CTDSP1, UGDH, LGALS3, PSMC4, DHH, GPR68, SCN10A, CSHL1, BIRC5, ALB, MEMO1, CD14, CYP11B1, CYP1B1, LIMS1, FICD, CTNND1, CIITA, ARHGAP31, MEIS2, GPR35, FOXO3, RARB, OLR1, USP37, ZFP36, BMP10, ELF3, SORL1, ILK, AGTR1, HNRNPH3, KLF5, MAPT, AIM2, DMTN, PDK1, NME1, HMGA1, SBNO2, ARNT, AKR1B1, SRC, SULF2, ZEB1, SNAI1, FHIT, NEUROG1, LEF1, RGCC, NR3C2, RPTOR, NREP, ADAM32, STK11, LTBP4, LAMC1, SDCBP, ATAD3A, PLAUR, PTH1R, RPS6KA5, FOXF1, HEY1, CDCP1, KLF8, SPZ1, TGFB1I1, CNIH4, LGR6, FGF19, NFATC2, NF1, F7, TOR1A, ELN, KLK8, GSN, JARID2, RBCK1, SLC2A1, ITGB2, HNF4A, IL2, IKBKG, MYCN, CHST11, POU2AF1, CLTC, ENG, PTPRM, KLF2, SOD1, ZBTB1, URGCP, HDAC3, NCOA4, FURIN, JAM3, CCL20, INS, HDAC1, P4HTM, IKBKE, IL33, DHX36, TP63, FPR2, PGRMC1, DICER1, MYOCD, AHNAK, MAP3K3, PRC1, THEM4, HCN1, PCBP2, RBFOX3, HNF1B, GAST, NHERF2, FOXF2, HNRNPU, C3AR1, GRIN2A, AHR, FAM3B, NCOA1, RGS14, CCKBR, PROK1, DLL1, HEYL, IL3, FASLG, TAF1C, METTL3, PFKFB3, METTL1, CFLAR, TOLLIP, TREM1, PAX4, AXIN1, TEK, ADRA1A, ABCA3, MZB1, MYPN, HNRNPAB, MST1, YTHDC1, TNFSF11, TRA2B, PPP2R3A, UBD, PPP1R18, JAK1, SIRT1, RNF2, EIF3I, FBN1, SMARCA5, GNAQ, JAK2, PDGFB, SFTPD, RIGI, BRAF, LYL1, SERPINH1, EPOR, MYF6, SOX1, DDIT4, SETBP1, DDB1, GDNF, FOXN3, USP7, PPARGC1A, CARF, NEUROG2, BMX, DKK4, AGRN, ESR2, YTHDF1, NEDD4L, ZNF528, ANAPC1, BRD4, ATF4, FZD7, RFX3, LIF, RBM3, GRP, TNFSF13B, COMMD3-BMI1, HFE, ACE, FOSL2, PTGS1, CCND2, CACNA1S, MED12, MSI2
